Gene lists read by software from the paper's tables and supplementary files (Rummagene). Names were converted to human gene symbols, whatever the organism studied; row order is not kept.

Genes (162): AHNAK, ANXA1, ANXA2, APOBEC3C, APOBEC3G, BATF, BST2, C12orf75, CAPG, CARD16, CCL3, CCL4, CCL4L2, CCL5, CCR7, CD27, CD38, CD40LG, CD52, CD70, CD74, CD8B, CD99, CDKN1A, CHST12, CISH, CKLF, CNN2, CREM, CRIP1, CST7, CTLA4, CTSC, CXCL13, CXCR3, CXCR4, CXCR6, DDIT4, DENND2D, DNAJB1, DUSP1, DUSP2, DUSP4, EEF1A1, EEF1B2, EOMES, F2R, FAM177A1, FCMR, FOS, FOXP3, FTH1, GBP1, GBP2, GBP4, GBP5, GIMAP4, GIMAP7, GLRX, GNLY, GPR183, GPR25, GZMA, GZMB, GZMH, GZMK, HAVCR2, HLA-DPA1, HLA-DPB1, HLA-DRB5, HOPX, HPGD, HSPA1B, HSPE1, HSPH1, ID2, ID3, IFI6, IFNG, IKZF2, IL1R2, IL2RA, IL32, IL7R, ISG15, JUNB, JUND, KLF2, KLF6, KLRB1, LAG3, LAIR2, LEF1, LGALS1, LTA, MAL, MT1E, MT1F, MT1X, MT2A, MYC, NKG7, NR4A2, NUCB2, OASL, PABPC1, PASK, PDCD1, PLAAT4, PLP2, PPP1R15A, PRF1, RBPJ, RGS1, RPL11, RPL3, RPL32, RPL34, RPL5, RPL9, RPLP0, RPS12, RPS13, RPS18, RPS23, RPS3A, RPS5, RPS6, RPS8, RTKN2, S100A10, S100A6, S1PR1, SAMD3, SAT1, SELL, SEPTIN7, SH3BGRL3, SIRPG, SLC30A1, SRGN, STAM, STAT1, TBC1D4, TCF7, TGFB1, TIGIT, TNFAIP3, TNFRSF18, TNFRSF1B, TNFRSF4, TNFRSF9, TNFSF14, TSC22D3, TYMP, UCP2, UGP2, VIM, XCL1, ZFP36, ZFP36L2, ZNF331
Column: 41388_2023_2805_MOESM10_ESM.xlsx-Sheet1-Unnamed_7
Caption: CD4, and FOXP3+ Treg, according to the top five DEGs (Fig. 4B, Supplementary Table **S8**)  Supplementary Table 8

Genes (222): A2M, AHNAK, ALDH2, ALOX5AP, ANPEP, APOBEC3A, APOC1, APOE, AREG, ARHGAP18, BASP1, BCL11A, BIRC3, BLVRB, BTG1, C1orf54, CALHM6, CALM1, CCL17, CCL18, CCL19, CCL2, CCL22, CCL3, CCL3L1, CCL4, CCL4L2, CCL5, CCL8, CCND1, CCR7, CD14, CD1A, CD1C, CD1E, CD207, CD44, CD52, CD74, CD83, CDKN1A, CES1, CLEC10A, CLEC9A, CLIC3, CLU, CORO1A, COXFA4L3, CPA3, CPM, CPNE3, CPVL, CRIP1, CSF2RA, CST3, CST7, CTSB, CXCL10, CXCL11, CXCL3, CXCL8, CXCL9, CXCR3, CYB561A3, CYBB, CYP27A1, DNASE1L3, DUSP1, DUSP2, DUSP4, DUSP6, FABP4, FBP1, FCER1A, FCGR2B, FCN1, FGL2, FN1, FOLR2, FOS, FSCN1, GATA2, GBP1, GBP5, GPCPD1, GPD1, GPR183, GPX1, GYPC, GZMB, HAMP, HDC, HERPUD1, HLA-DOB, HLA-DPA1, HLA-DPB1, HLA-DQA1, HLA-DQA2, HLA-DQB2, HPGD, HPGDS, IDO1, IER2, IER3, IFI27, IFI30, IFITM1, IFITM2, IFITM3, IL1B, IL32, IL3RA, IL7R, INHBA, IRF7, IRF8, ITGAM, ITM2C, JCHAIN, KIF2A, KIT, LAMP3, LDHB, LGALS2, LGALS3BP, LGMN, LILRA4, LILRB4, LMNA, LSP1, LTA4H, LTB, LTC4S, LYZ, MAFB, MAP1A, MARCKS, MARCKSL1, MARCO, MCEMP1, MGP, MRC1, MS4A2, MS4A6A, MT1X, MT2A, MTHFD2, MYADM, MYL9, MZB1, NAAA, NET1, NFKBIA, NKG7, NMB, NPC2, NPL, NR4A1, NUB1, NUPR1, PDLIM1, PHLDA3, PKIB, PLA2G7, PLAAT3, PLD4, PLEC, PLEK, PLTP, PNRC1, PPA1, PPIC, PTGDS, PTGS1, RAC2, RBP4, REL, RETN, RNASE1, RNASE6, S100A10, S100A8, S100A9, S100B, SCD, SCT, SELENOP, SELL, SERPINA1, SERPINF1, SERPING1, SIGLEC6, SLC18A2, SLC40A1, SMPD3, SOD2, SPP1, STAB1, STAT1, TCF4, TCN2, TGM2, TIMP1, TMEM176A, TMEM176B, TMIGD3, TPSAB1, TPSB2, TPSD1, TREM1, TSPAN13, TYMP, UGCG, VAMP5, VCAN, VSIG4, VWA5A, WARS1, WDFY4, YWHAH, ZFP36, ZFP36L1
Column: 41388_2023_2805_MOESM11_ESM.xlsx-Sheet1-Unnamed_7
Caption: DC, CXCL9+ monocyte, FCN1+monocyte, SPP1+ and FABP4+macrophage (Fig. 6A–C, Supplementary Fig. 3A, Supplemental Table **S9**)  Supplementary Table 9

Genes (287): ACSL4, ADAM28, AGR2, ALDH2, APOBEC3G, APOC1, APOE, APP, AREG, ASPM, BANK1, BASP1, BCL11A, BIRC3, BLK, BPIFA1, BPIFB1, BTG1, C12orf57, C1QA, C1QB, C1QC, C1orf54, CAPS, CCL17, CCL19, CCL22, CCL4, CCL5, CCR7, CD19, CD1A, CD1C, CD1E, CD2, CD207, CD37, CD3D, CD3E, CD3G, CD40LG, CD6, CD68, CD7, CD74, CD79A, CD79B, CD83, CD8A, CD8B, CDK1, CDKN1A, CDKN3, CENPF, CENPM, CFAP276, CIMAP3, CIMIP1, CKS2, CLEC10A, CLEC9A, CLIC3, CLU, CMC1, CORO1A, COXFA4L3, CPA3, CPNE3, CPVL, CRIP2, CSF1R, CSF2RA, CST3, CST7, CSTB, CTLA4, CTSD, CTSW, CXCL17, CXCL9, CXCR6, DDIT4, DERL3, DNAJB1, DNASE1L3, DUSP2, DUT, EBI3, ECRG4, EGR1, FABP4, FAM177A1, FBP1, FCER1A, FCER1G, FCGR2B, FCMR, FCRLA, FGL2, FN1, FOS, FOSB, FOXP3, FSCN1, FTH1, FTL, G0S2, GATA2, GIMAP7, GNLY, GRN, GSN, GSTA1, GZMA, GZMB, GZMH, GZMK, H1-2, H1-3, H1-4, H1-5, H2AX, H2AZ1, H4C3, HDC, HERPUD1, HLA-DOB, HLA-DPA1, HLA-DPB1, HLA-DQA1, HLA-DQA2, HLA-DQB1, HLA-DQB2, HLA-DRB5, HMGB1, HMGB2, HMGN2, HOPX, HPGD, HPGDS, HVCN1, IDO1, IFI27, IFI30, IFITM1, IFITM2, IFITM3, IGFBP7, IL2RB, IL32, IL3RA, IL4I1, IL7R, IRF7, IRF8, ITM2C, JCHAIN, KIT, KLRB1, KLRC1, KLRD1, KLRF1, KRT18, KRT19, KRT8, LAG3, LAMP3, LCK, LCN2, LGALS2, LGALS3, LILRA4, LTB, LTC4S, LYZ, MAP1A, MARCKS, MARCKSL1, MARCO, MCEMP1, MEF2C, MKI67, MPEG1, MS4A1, MS4A2, MS4A6A, MSMB, MT1E, MT1F, MT1X, MTHFD2, MUC5AC, MZB1, NAAA, NET1, NKG7, NR4A1, NR4A2, NR4A3, NUB1, NUPR1, NUSAP1, OCIAD2, PBXIP1, PIGR, PKIB, PLAC8, PLD4, PNRC1, POU2F2, PPA1, PPP1R14B, PRF1, PTGDS, PTGS1, PTPRCAP, PTPRE, PTTG1, RAB27B, RALGPS2, REL, RETN, RGS10, RGS13, RHEX, RNASE6, RRM2, RSPH1, S100A8, S100A9, S100B, SAA1, SCGB1A1, SCGB3A1, SCT, SELL, SERPINA1, SERPINB1, SERPINF1, SERPING1, SH2D2A, SIGLEC6, SLAMF1, SLC18A2, SLPI, SMC4, SMIM14, SMPD3, SNTN, SNX3, SOX4, SPMIP6, SPOCK2, STMN1, TCF4, TFF3, TIMP1, TIMP3, TK1, TMEM176A, TMEM176B, TNFRSF4, TOP2A, TPSAB1, TPSB2, TPSD1, TRAF3IP3, TSPAN1, TSPAN13, TUBA1B, TUBB, TUBB4B, TYMS, TYROBP, UBE2C, UGCG, VPREB3, VWA5A, WDFY4, WFDC2, XCL1, XCL2, YWHAH, ZFP36, ZFP36L1, ZNF331, ZNF683
Column: 41388_2023_2805_MOESM6_ESM.xlsx-Sheet1-Unnamed_7
Caption: 12 main cell types according to the expression of canonical gene markers (Supplementary Table **S4**)  Supplementary Table 4

Genes (172): ACP5, ADGRG1, ALOX5AP, ANXA1, APOC1, APOE, AQP3, AREG, ARPC1B, ASPM, BATF, BCL3, CAPG, CCL3, CCL4, CCL4L2, CD27, CD38, CD40LG, CD52, CD63, CD7, CD82, CD9, CDK1, CEBPD, CENPF, CENPM, CLIC3, CLSPN, CMC1, CREM, CST7, CTSW, CXCL13, CXCR6, DDIT4, DENND2D, DNAJB1, DUSP1, DUSP2, DUT, EEF1B2, EOMES, EPSTI1, FAM177A1, FCMR, FOS, GALNT2, GBP1, GBP4, GBP5, GIMAP4, GIMAP7, GLUL, GNLY, GPR183, GPR25, GZMB, GZMK, H1-2, H1-3, H1-4, H1-5, H2AX, H2AZ1, H4C3, HAPLN3, HAVCR2, HLA-DQA1, HLA-DQA2, HMGB2, HMGN2, HOPX, HSP90AA1, HSPA1A, HSPA1B, HSPA6, HSPD1, HSPE1, HSPH1, ID2, IFI35, IFI6, IFNG, IFNGR1, IL2RG, IL7R, IRF1, ISG15, ITGAE, ITM2A, ITM2C, JAML, JUN, JUNB, KLF6, KLRB1, KLRC1, KLRD1, KLRG1, KRT86, LAG3, LGALS1, LTB, LYAR, MCM7, MKI67, MT-ND2, MT1E, MT1F, MT1G, MT1X, MT2A, NCR3, NDFIP2, NR4A2, NUSAP1, PABPC1, PCNA, PDCD1, PHLDA1, PLAAT4, PLEK, PRF1, PTGER2, PTMS, PTPRCAP, RBPJ, RIPOR2, RNASEK, RNF213, RORA, RPLP0, RRM2, S100A10, S100A4, S100A6, SAMD3, SCML4, SH2D1A, SIRPG, SLC30A1, SPOCK2, STAT1, STMN1, TAP1, TC2N, TIGIT, TK1, TMIGD2, TNF, TNFRSF9, TOP2A, TSC22D3, TUBA1B, TUBB, TUBB4B, TXNIP, TYMP, TYMS, TYROBP, UBE2C, XAF1, XCL1, XCL2, YPEL5, ZFP36, ZFP36L1, ZNF331, ZNF683, ZWINT
Column: 41388_2023_2805_MOESM9_ESM.xlsx-Sheet1-Unnamed_7
Caption: CD8, CXCL13+ CD8, MT1E+ CD8, and proliferating MKI67+ CD8 (Fig. 2A, B, Supplementary Table **S7**)  Supplementary Table 7

Paper: PMC10575783
